Paper: PMC11425905
Source: Rummagene, which extracts columns of genes from supplementary tables. Genes are given as human symbols even where the study used another organism, and not in the table's order.

Column: ADVS-11-2400486-s001.xlsx-Sheet1-Fig_2f; ADVS-11-2400486-s001.xlsx-Sheet1-Fig_7d
Genes (19): CCR6, ALOX5, SLAMF8, S100A9, CX3CL1, ADAM8, MDK, SELE, NINJ1, FFAR2, JAM3, TNF, SLAMF1, TRIM55, FUT7, S100A8, LBP, PTN, ELANE

Column: ADVS-11-2400486-s001.xlsx-Sheet1-Unnamed_1
Genes (200): CCL20, IER5, CCRL2, TNIP1, KLF10, TNC, TNFSF9, B4GALT5, PANX1, TIPARP, ZFP36, DUSP1, EHD1, TNIP2, IFIT2, GCH1, TNFRSF9, VEGFA, FUT4, PFKFB3, IL15RA, MARCKS, MXD1, TSC22D1, SOD2, KLF4, DUSP5, JAG1, PHLDA1, FOSL2, IFIH1, CXCL11, RHOB, B4GALT1, PDE4B, TNFAIP8, SMAD3, KLF6, CXCL1, SPSB1, PNRC1, IL18, FJX1, FOSB, MCL1, ZC3H12A, HES1, SIK1, NFIL3, PHLDA2, STAT5A, LITAF, CSF2, NFKB2, G0S2, ATP2B1, CSF1, CD44, CCNL1, KLF9, IL1A, SERPINB2, TNFAIP6, MSC, SGK1, RIGI, IER2, PTX3, IL12B, KYNU, IL1B, RIPK2, NINJ1, SLC2A3, CXCL2, HBEGF, ABCA1, IL6, DUSP4, BCL2A1, DENND5A, KLF2, OLR1, PTGS2, CXCL6, CD83, NR4A2, IL6ST, SQSTM1, YRDC, NAMPT, TANK, ICAM1, TGIF1, PER1, GADD45B, NFE2L2, MAP2K3, BIRC2, ETS2, MYC, BHLHE40, MAP3K8, TNFAIP3, ACKR3, GFPT2, NR4A3, BCL3, TNF, IFNGR2, JUN, TUBB2A, CCL2, NR4A1, PMEPA1, SLC2A6, NFAT5, PDLIM5, GPR183, SNN, PTGER4, EGR3, MAFF, RELB, IRS2, REL, CXCL10, PLK2, F3, CDKN1A, BIRC3, DNAJB4, CXCL3, EGR1, ZBTB10, CCN1, NFKBIA, RELA, PLPP3, CD69, SAT1, GADD45A, IL7R, TLR2, F2RL1, NFKBIE, KDM6B, SPHK1, TRIP10, TRAF1, SERPINE1, BTG2, IRF1, PLAUR, RCAN1, LDLR, DUSP2, CD80, BTG3, CCND1, PPP1R15A, DRAM1, FOS, LIF, TNFAIP2, EGR2, ICOSLG, BCL6, JUNB, IER3, EDN1, GEM, TRIB1, EFNA1, RNF19B, EIF1, PLAU, BMP2, PTPRE, SDC4, CCL4, SERPINB8, CEBPB, CEBPD, ATF3, NFKB1, PLEK, INHBA, BTG1, AREG, CFLAR, LAMB3, IL23A, ID2, CCL5, FOSL1, TAP1, SOCS3, SLC16A6, CLCF1

Column: ADVS-11-2400486-s001.xlsx-Sheet1-Unnamed_2
Genes (60): PDCD4, TLR6, SPINK7, CARD9, IL17A, PSG9, IL17B, PLD4, MAPK14, PPARA, CD6, IL17RC, GBP5, PLA2G10, IL6, TLR3, APPL1, F2, EZH2, LILRB4, TLR4, MAPK9, TICAM1, GPSM3, CHID1, CLEC7A, IL17D, NOS2, APOD, BAP1, TICAM2, NLRP7, ADCY7, NOD2, EPHB2, TNF, IL17F, PLA2G3, MACIR, ZC3H12A, PLD3, SIRPA, MYD88, ABCD1, HIF1A, APPL2, ALOX5, PER1, CUEDC2, TREM2, NLRC3, IL17RA, MEFV, IL1R2, KPNA6, EXTL3, ABCD2, PYCARD, STAT3, LEP

Column: ADVS-11-2400486-s001.xlsx-Sheet1-Unnamed_3
Genes (247): GBP2, RFFL, TNFSF13B, TNFRSF25, CCL21, PYCARD, CCL15, SFRP1, CARD16, CTSK, ADAMTS7, PPP2CB, CCL22, YBX3, TRAF3, CCL4, GATA3, HES1, CCL11, CLDN18, PLVAP, HYAL2, BIRC7, ZNF675, ASAH1, CASP4, MAPK1, MYOD1, CCL24, HYAL3, TRIM32, MAPKAPK2, BAG4, CPNE1, KRT18, ADAMTS12, PTPN2, CD14, UBE2K, CCL3, AKT1, GAS6, ZFP36L2, GFER, POSTN, TNFSF11, INPP5K, CCL2, CCL14, CCDC3, UMOD, EDA2R, TNFRSF14, FOS, GPD1, STAT1, HAS2, SPHK1, TNFRSF19, CARD14, HIPK1, CCL25, TRAF3IP2, CAMP, TNFAIP3, ACOD1, CLDN1, ZC3H12A, CCL1, JAK2, MAP3K5, TNFRSF18, RORA, NLRP2B, TNF, CD40, SMPD4, THBS1, ASS1, NFE2L2, MAPK14, MMP8, CCL8, RPS3, F2RL1, TRAF1, TNFRSF13C, TNFRSF4, KAT2A, CCL3L1, CASP8, CCL13, DHX9, KLF2, RIPK1, CCL7, RELA, IGBP1, TRADD, NUB1, CHI3L1, ADAM10, CXCL16, FOXO3, GPS2, APOA1, TP53, IKBKB, CD70, SPPL2A, ADAMTS13, TRAF2, YTHDC2, XIAP, MAP4K3, GPER1, CHUK, SLC22A5, EXT1, LAPTM5, NPNT, LRRK2, CD58, ADIPOQ, LIMS1, CASP3, TNFRSF1A, MIB2, HMHB1, SPPL2B, UBD, PRKN, TRPV1, ENDOG, TUBA1A, COL1A1, NKIRAS1, CCL5, CRHBP, GBP1, FAS, CCL20, CX3CR1, HSPA1B, OCSTAMP, PCK2, PELI3, NKX3-1, DCSTAMP, PYDC2, NR1D1, HYAL1, ACTN4, GBA1, CYLD, ZFAND6, NFKB1, CCL16, CCL3L3, NR1H4, XCL1, TXNDC17, GBP3, COMMD7, GSTP1, SPATA2, PTGS2, SIRT1, SELE, PIAS3, MAP2K7, TRAIP, BIRC2, NFATC1, CALCA, SLC2A4, TCL1A, TNFRSF17, NFKBIA, ARHGEF2, PRPF8, ULK1, PID1, TMSB4X, NKIRAS2, CEBPA, PCK1, GCH1, PYDC1, CCL17, BRCA1, ZFP36L1, AKAP12, BIRC3, AIM2, PTK2B, CYP1B1, TNFRSF21, ADAM17, VCAM1, ILK, CXCL8, NAIP, TNFRSF1B, OTULIN, GSDME, CACTIN, MAPK3, IL18BP, H2BC11, DAB2IP, MYOG, SMPD1, TNFRSF11A, TRAF5, ST18, PIAS4, EIF5A, SHARPIN, ANKRD1, ADAM9, AFF3, CARD8, CCL26, CIB1, TNFSF18, CCL23, CCL19, CRIPTO, ERBIN, RRAGA, CX3CL1, KRT8, MAP3K7, FABP4, FOXP1, ZFP36, SMPD3, SYK, TRAF6, XCL2, EDN1, RPS6KB1, CASP1, CCL18, HSPA1A, TANK

Column: ADVS-11-2400486-s001.xlsx-Sheet1-Unnamed_4
Genes (111): GSDMD, CCL19, WNT5A, IL6, CX3CL1, FFAR4, MEFV, TYROBP, TLR8, ORM1, TLR4, NOD2, ZC3H12A, MYD88, RIPK2, CX3CR1, CARD16, PYCARD, NOD1, HDAC2, CCR7, MALT1, HSPB1, CCL3, HMGB1, NR1H4, ISL1, PANX2, APOA1, CHRNA7, NAIP, LILRB4, CD33, SAA1, LPL, TLR6, TNFAIP3, FFAR1, GBP5, NLRP12, TMED10, NLRP2B, IL16, STMP1, GHSR, CEACAM1, EGR1, NLRP1, IL1R2, GHRL, ACP5, SERPINB1, GAS6, IGF1, LILRA5, TMEM106A, F2R, GIT1, INAVA, S1PR3, CLEC7A, NLRP2, ELF4, TRIM16, IFI16, TNF, HAVCR2, ORM2, RELA, USP50, RAD21, IL10, CD36, IFNG, CARD8, IL17A, AIM2, HK1, TREM2, PML, FOXP1, AZU1, ARRB2, SIRPA, NLRP3, LGALS9, CASP8, CARD18, FZD5, APP, PANX3, PYDC1, CASP1, S100A13, LILRA2, F2RL1, NLRP10, ANXA1, CPTP, PANX1, NLRP7, AGER, STAT3, SMAD3, SPHK1, PYDC2, P2RX7, ARG2, JAK2, NLRC4, GSTP1

Column: ADVS-11-2400486-s001.xlsx-Sheet1-Unnamed_5
Genes (200): B2M, IRF2, ITGB7, TNFAIP2, NOD1, IL7, TXNIP, JAK2, PARP12, IDO1, HLA-DRB1, STAT1, ADAR, CCL7, VCAM1, PTGS2, FAS, CD69, TRAFD1, ST3GAL5, PSMA3, SSPN, FCGR1A, CMTR1, VAMP8, STAT2, MT2A, PNP, IFNAR2, MTHFD2, HLA-G, OAS3, OASL, GBP4, GBP6, CD40, CXCL10, TAP1, CCL2, PSME1, SRI, SLAMF7, IRF7, KLRK1, XAF1, TNFSF10, IFIH1, IL2RB, ARID5B, BTG1, HERC6, SP110, TDRD7, TAPBP, RBCK1, MARCHF1, CDKN1A, MX1, PSMB9, CIITA, RIPK2, MYD88, TOR1B, CASP3, IFIT3, NAMPT, DHX58, IRF9, CXCL9, ISOC1, TRIM21, LATS2, CD86, PSMB2, IL15RA, HLA-DMA, GPR18, PFKP, IRF1, CD38, TNFAIP6, IL18BP, TRIM26, ST8SIA4, PARP14, PLA2G4A, AUTS2, ZBP1, HELZ2, UPP1, CXCL11, NFKBIA, C1R, STAT4, OGFR, PTPN2, PIM1, IL15, IL10RA, MX2, BST2, NLRC5, SLC25A28, IFI27, SOD2, SERPING1, DDX60, VAMP5, ARL4A, NUP93, GCH1, IFIT1, CFB, CMKLR1, FPR1, RIPK1, PTPN1, IFIT2, NMI, HIF1A, APOL6, USP18, SAMD9L, EIF2AK2, ISG20, SAMHD1, FGL2, CD274, IRF4, SOCS1, HLA-B, SPPL2A, PELI1, PTPN6, IFI44, P2RY14, SELP, CD74, ZNFX1, IFITM2, EPSTI1, MVP, PML, PSMB10, IFI44L, PSME2, LGALS3BP, IRF5, RNF213, ISG15, PSMA2, BATF2, GZMA, C1S, TMT1B, RTP4, IL6, XCL1, IRF8, CFH, CASP4, OAS2, BPGM, LY6E, RSAD2, TRIM14, CASP7, LAP3, CCL5, NCOA3, CSF2RB, ICAM1, LCP2, CMPK2, EIF4E3, PSMB8, CASP8, STAT3, IFITM3, RIGI, SOCS3, RAPGEF6, WARS1, RNF31, SECTM1, IL4R, IFI35, CASP1, PNPT1, TRIM25, NFKB1, PLSCR1, BANK1, HLA-A, IFI30, LYSMD2, TNFAIP3, UBE2L6, PDE4B, HLA-DQA1

Column: ADVS-11-2400486-s001.xlsx-Sheet1-Unnamed_7
Genes (21): SPI1, VAMP8, MYD88, DNASE1L3, ITGAM, LILRA2, TYROBP, STXBP3, VAMP2, ITGB2, CD177, DNASE1, ANXA3, FCER1G, PTAFR, SYK, VAMP7, STXBP2, PRAM1, BCR, SCNN1B

Column: ADVS-11-2400486-s001.xlsx-Sheet1-Unnamed_8
Genes (761): APOA2, IFIH1, IL23R, CD47, EIF2AK2, SCRIB, GAS6, ADORA2B, ATG12, CD276, IL17D, GPATCH3, SLC11A1, SMAD7, TXK, FLT4, STOML2, TLR4, HLA-DPA1, CGAS, APPL1, F2R, GPNMB, GATA6, SCAMP5, CYRIB, APOD, ADIPOQ, POU2AF1, IL33R, IL20RB, ADGRG1, TRIM15, TICAM1, ZBTB37, SLAMF6, CARD11, ATG5, ZCCHC3, HMHB1, LGR4, HFE, MAP2K5, HDAC9, NFKB1, LRRK2, ICOSLG, IL4R, FADD, TLR7, TLR9, CHUK, DHX58, PIBF1, SEMA7A, IL17RA, RORA, TNFRSF21, CYBB, STAT3, DEFB114, HDAC2, C5AR2, HPSE, AKIRIN2, TMF1, CUEDC2, ZFPM1, HRAS, OAS1, CLEC4A, MYD88, GBP1, RFTN1, LACC1, TUSC2, KAT5, TIA1, BPI, ABCD1, CXCL6, FOXJ1, P2RX7, LRRC32, DHX36, DDIT3, ELANE, FRMD8, DDX1, NFATC2, STAT5B, FFAR1, LRRC19, BCL6B, INHBA, CD46, FCGR3A, IL33, IL36A, COL3A1, IL36R, HLA-A, UBE2J1, KPNA6, SAA1, PTPRS, PYCARD, BTNL8, C1QTNF3, HOMER3, LILRB2, IL2, YY1, IQGAP1, IL37, IRF4, CX3CL1, IGF1, FCGR2B, CYP1B1, PPM1B, PPARA, WNT3A, RIPK2, SIGLEC16, CD226, TBX21, TMSB4X, CD3E, POLR3G, DRD2, BAP1, CD34, XBP1, FOXP1, GBP7, LILRA4, SIRPA, IGF2BP2, CCN4, ACKR1, CARD9, LTF, ZBTB26, SELENOK, ZBTB33, TIRAP, SULF2, NOX5, GLMN, CD58, SFTPD, RAET1G, ERBIN, IL6R, NLRC4, CD80, RAB7B, TRIL, HMOX1, NR4A3, DTX4, GJA8, PDCD4, PGLYRP1, ATP2B1, VTCN1, IL4, LEF1, RNF26, CEBPB, NAV3, MAPK14, ZBTB39, CACTIN, CD24, LAMTOR5, UFD1, RELA, PDE4D, PANX1, PLA2G10, DEFA5, JPH4, MAST2, ZP3, PCSK5, CD2AP, IL5RA, GATA4, IL23A, IL12B, SPINK7, LEP, CARD16, THBS1, IRAK3, NOX1, TLR5, CR1, IL17RC, IFNB1, ADAM8, TLR6, CD200R1, PLCB1, SOD1, ACOD1, CHRNA7, IL26, SERPINF2, RPS6KA5, TGFB3, NLRP10, RPS6KA4, ARNT, GHRL, NDRG2, HSPA1B, CAPN2, ANXA4, MMP12, HLA-F, IRF1, IL16, ZBTB1, PDE4B, POMC, LTB, STMP1, IL17A, ATP6AP2, DDT, IL1B, UBASH3A, ZNF572, FFAR2, IRAK1, HSPA1A, DHX33, ERMAP, FCER1G, MOG, CIDEA, VSIR, HSPB1, BTN2A1, TRIB2, CCL1, IL27, TLR2, JAK3, TRIM56, TOMM70, IL9, MAPK11, TSPO, SLAMF1, RIPK3, CRYBA1, ADRA2A, HMGB2, AKAP8, ZBTB20, RABGEF1, DEFB124, CD83, TRAIP, IL1A, RPS3, BST2, IL7, PPP1R11, CCDC88B, LILRB1, RUNX1, ATF4, LITAF, RAB1A, KLRF2, UCN, IRF8, SSC5D, ATF2, FURIN, AGPAT1, INPP5D, SPTBN1, MEFV, CCL19, N4BP1, BANK1, CEACAM1, NOD1, HOMER2, NLRP1, OAS2, BTN3A1, CLEC7A, IL18, TNF, PARK7, NMB, CASP1, SORL1, CLC, IL12RB2, CCBE1, GBA1, RBX1, ZC3H12A, GDF2, BANF1, SETD4, SIGIRR, LUM, ARG2, ABCC8, HILPDA, CSF2, TRPM4, POLA1, PTGS2, CD6, CDH3, TREX1, IFNGR1, PTAFR, PRKD2, CARD18, GSDMD, PATZ1, REL, CD84, PYDC2, MERTK, PDCD1LG2, LY96, PGLYRP2, IL18R1, NFAT5, CXCL17, C1QBP, DENND1B, SLC7A5, BTK, RAC1, POLR3D, FLOT1, RIPK1, PGLYRP3, LYN, ERRFI1, BATF, ELF4, NAIP, TRIM38, LTA, IDO1, JAK2, STING1, HTR2B, CD86, KIT, DLL1, AIRE, GBP5, SPON2, PSEN1, ADAM17, BTN2A2, EZH2, PAEP, GPR18, NLRP12, IL6, NMBR, KLRK1, RGCC, CMA1, ITGAV, CD200, PNP, ITCH, ITGB6, PIK3CD, FZD5, ARFGEF2, FN1, ANGPT1, MAPKAPK2, WNT5A, FOXP3, PTPRJ, TICAM2, CLNK, ELF1, PTPN22, F11R, PLD4, CYLD, TRIM21, LGALS9, MIF, PIK3R1, TRAF6, ARRB2, LAG3, TREM2, AQP4, IRF3, CLU, CEBPG, TYROBP, HLA-G, IL21, LITAFD, ZBTB35, TREM1, SLC2A10, ZBTB2, CPTP, CCL3, INAVA, TRAF3, OAS3, SPHK1, TBK1, CARD8, DDX21, PYHIN1, PANX3, TGFB1, TLR1, BTN3A2, BTN3A3, ORM1, PER1, POU2F2, CLEC9A, MAPKBP1, IGF2BP1, ZNF580, SELENOS, CD244, VSIG4, LBP, EPHB2, NODAL, CLEC4E, SASH3, LTBP1, RARA, MAP2K3, IFNL1, EOLA1, ILRUN, TMIGD2, TNFAIP3, IFT54, SMAD4, PTPN11, HGF, PRG2, SRC, TWIST1, ACE2, NFATC2IP, CRP, NCKAP1L, CRTAM, LAPTM4B, TRIM32, TRIM27, CD28, PLA2R1, AFAP1L2, SIRT1, ZFP36, GSTP1, TNFSF4, TNFRSF1B, IL36RN, IFI16, TIGIT, NLRP3, ARG1, BCL10, PQBP1, GATA3, CD40LG, ALOX5, RIGI, ZBTB7B, AZU1, ZBTB12, HMGB1, NPLOC4, BTNL9, PLD3, EPX, PML, LILRB4, LGALS9C, GARIN5A, ISL1, CRLF2, AGPAT2, CD2, F2RL1, IL1R1, CSF1R, ACP5, AXL, MAVS, SULF1, PRKCQ, NOS2, HYAL2, HIF1A, CD55, INHA, F2, INS, CHID1, MNDA, OTUD7B, SOCS1, TGFB2, AGT, NRROS, ADCYAP1, SCIMP, TMED10, DDX3X, ZBTB32, TNXB, LGALS9B, MAP3K7, CASP8, CD36, IL27RA, RBM47, MALT1, HK1, NLRP7, MAPK13, POLR3F, CSK, CD74, GAPDH, AKAP12, C5, ABCD2, PTGER4, PSG9, PRNP, SOCS5, CMKLR1, EPHA2, HLA-B, LAPTM5, SNAI2, NLRP9, TRAF2, ASB1, HDAC7, RNF125, CHIA, HLA-DRB1, HLA-E, NFATC3, ZNF287, ARHGEF2, AIF1, MBP, CD96, ARRB1, CEACAM20, ORM2, TSKU, C3AR1, MACIR, NOD2, EZR, LILRA5, OTUD5, DICER1, RAB2B, BTN1A1, SMAD3, MC1R, CADM1, IL17F, TMEM106A, APP, MMP8, TLR3, EGR1, LILRA2, NLRP6, NPTN, CYBA, CHI3L1, KIR2DL4, BCL6, HLA-DPB1, RSAD2, NMI, TNFRSF8, SYT11, C1QTNF4, SPN, SCGB1A1, MCOLN2, PF4, HEG1, RNF135, CX3CR1, POLR3C, PLCG2, FERMT1, SPHK2, TLR8, ANXA1, SRGN, APPL2, GPRC5B, SARS1, ZBTB34, NLRX1, IL1RAP, TWSG1, RIOK3, BTNL3, MUL1, PLA2G1B, CCR7, USP50, ZNF134, ARID5A, PIK3CG, NFATC1, IFNA2, ZBTB49, NFAM1, NDFIP1, FFAR4, PHB1, UNC93B1, IGF2BP3, IL13, NFATC4, BTNL2, KLF2, CLEC6A, FCN1, BCL3, NLRC3, ISG15, CD160, CD40, TSLP, LURAP1, C3, IFNG, POLR3B, RASGRP1, IL12RB1, EREG, POLR3A, IL1R2, TRIM6, ADAMTS3, PANX2, F3, CD14, BMPR1A, CAMK4, WNT11, ROCK2, PLA2G3, CLEC5A, TRIM16, IL10, OSM, ZBTB25, GPSM3, RNF216, PRKCZ, EIF2AK3, ZBTB45, INHBB, APOA1, GIT1, NLRP2B, LY9, ADCY7, IL6ST, ZBTB17, FGR, HHLA2, IL12A, TNFRSF14, GHSR, CD81, KLF4, XCL1, HSP90AA1, SERPINB7, SERPINB1, ITK, NR1H4, ITGB8, CD4, PTPRC, TYK2, DHX9, PELI1, IRF5, HAVCR2, RELB, LPL, ALOX15B, SLAMF9, IL15, G3BP1, SERPINE1, SETD2, PTPN6, EBI3, TRPV4, HIC2, IL17B, AGER, B2M, GPAM, MDK, ZBTB6, PYDC1, SYK, IRF7, FFAR3, RNF128, CD274, STAT1, HSPD1, KAT2A, HSP90AB1, BRCA1, C5AR1, CD33, CCR2, ABL1, NFKBIL1, S1PR3, S100A13, NLRP2, PRG3, AIM2, KLRC4-KLRK1

Column: ADVS-11-2400486-s001.xlsx-Sheet1-Supplementary_Fig_10
Genes (114): TAP1, RAET1E, HLA-DOB, TRAF6, KDM5D, RFTN1, FCGR1A, PYCARD, RAB3C, HFE, FCER1G, CLEC4M, CD68, ULBP2, HLA-DOA, CTSL, HLA-DMB, MARCHF1, CD1E, MARCHF8, FCGR2B, RELB, HLA-DPA1, HLA-E, HLA-DMA, NOD1, ERAP2, TREM2, B2M, CTSF, CD1A, GBA1, HLA-DQA1, LGMN, TAP2, HLA-A, HLA-DRB4, RAET1G, LILRB2, IFI30, MICA, HLA-DQB1, RAB10, YTHDF1, HLA-C, CLEC4A, MICB, CCR7, CTSE, FGL2, PSME1, HLA-DPB1, CALR, CD8A, THBS1, TAPBP, PSMB8, CD74, EXT1, RAB8B, RAB35, RAB27A, IKBKB, RAB33A, WAS, ABCB9, PDIA3, HLA-DQB2, CD1D, AP3D1, NOD2, ATG5, SAR1B, HLA-DRB1, RAET1L, WDFY4, LNPEP, HLA-G, HLA-B, ERAP1, ULBP3, CCL19, AP3B1, CTSS, SLC11A1, RAB6A, RAB4A, MFSD6, DNM2, CD1B, CTSV, ACE, CD1C, RAB3B, PIKFYVE, UNC93B1, MR1, ARL8B, IDE, CTSD, HLA-DRA, RAB32, HLA-DRB5, CCL21, RAB5B, RAB34, TAPBPL, TREX1, ULBP1, HLA-DQA2, CD209, HLA-F, HLA-DRB3, CTSH

Column: ADVS-11-2400486-s001.xlsx-Sheet1-Unnamed_10
Genes (457): EMP2, TNFSF13B, CTSL, JAK3, TNFRSF1B, IL4R, CD6, HLA-DQB1, C4A, TLR4, EXOSC3, TNFRSF13C, PRKCQ, C8A, FGA, LIME1, SPN, CD79B, TREX1, ZNF683, IFNA21, PRKCZ, CD226, PAXIP1, SHLD1, TEC, TRIM27, SH2D1A, HLA-E, NFKBID, SAMSN1, SUPT6H, IL12A, SLC11A1, CLEC4D, IFNA10, CD80, CXCL13, HLA-B, RAET1L, LILRB5, IFNB1, SHLD3, PDCD1, ZP3, PIK3CD, GATA3, TFEB, CD1A, IL27, CSK, CD3G, HSPD1, CD274, IFNA1, LILRA1, LOXL3, IL12RB1, BTLA, CLEC7A, SERPING1, SLA2, CD40, OTUD7B, CTSC, RNF168, SIPA1, RORC, FADD, TFRC, ADGRE1, IFNA13, MASP2, ERCC1, CD8B, CR1, CD1E, TNF, CD79A, HLA-DQA2, KLRK1, LILRB3, CLU, HLA-DRB4, JAG1, LILRB1, TRAT1, KLRC1, ENTPD7, JUNB, ADA, EXOSC6, TNFSF18, CLEC4A, C4BPA, IFNK, C3, C1QBP, NLRP3, IFNA8, ANXA1, HLA-DPB1, LILRA6, IL2RB, CTNNBL1, KLRD1, EBI3, IFNA5, PTPRC, XCL1, SUSD4, MSH6, CD1D, BCL6, RAP1GAP2, CD160, RC3H2, ULBP2, SWAP70, IL10, LAG3, IL1B, NFKBIZ, UNG, CX3CR1, TNFSF13, IRF1, HLA-DRB5, HLA-DMA, TXK, CD209, BACH2, CD46, AHR, C1QB, HMCES, EOMES, CD3E, DUSP10, CFI, RELB, CARD9, ALOX15, NLRP10, TRAF6, SLC15A4, IL17A, TYK2, IFNG, KDM5D, C1S, LILRB4, GNL1, RSAD2, CD84, SASH3, BTN3A1, RAP1GAP, B2M, EPHB2, MPL, C9, VTCN1, HLA-DOB, DENND1B, IL12B, CD40LG, IRF7, UNC93B1, LEF1, IFNW1, IL7R, IFNA7, TBX21, CD81, CCL19, NOD2, HPX, MARCHF8, PTPN6, ULBP1, LAT, IL6ST, HLA-C, IL17F, P2RX7, IL33R, TNFRSF17, BTN3A2, HLA-DMB, RNF8, PVR, CD247, SVEP1, SLAMF1, IL6R, ERAP1, HLA-G, HAVCR2, RIPK3, NBN, CR1L, LAT2, TNFRSF21, MLH1, HMGB1, TRAF3IP2, CD8B2, TNFRSF14, BCL10, STX7, HLA-DPA1, RNF125, SYK, MCOLN2, NECTIN2, IL40, MAD2L2, BTN3A3, RAET1G, FGB, UNC13D, ITK, CLEC10A, PHB1, HLA-DOA, CLC, C2, EXO1, MTOR, CCR6, KLHL6, LY9, CLEC4G, CD1C, IFNA4, RC3H1, HMHB1, TAP1, RAPGEF4, GAPT, SIT1, CCR2, IL20RB, FCRL4, MEF2C, RAET1E, SKAP1, NCOR2, THEMIS, SMAD7, MYD88, LTA, C8B, JCHAIN, AIRE, RORA, IL1R1, C4B, PKN1, SIRT1, HRAS, HLA-DRB3, ZAP70, FCAMR, FGL1, RIPK2, CADM1, PLA2G4A, CD86, CSF2RB, IL18BP, HLA-DQA1, IFNA2, NSD2, KMT5B, C1QA, GPR183, IL6, C4BPB, IFNA16, DCLRE1C, CD28, SANBR, IL4I1, CTLA4, RAG1, CLEC4M, SCART1, CD70, KMT5C, EIF2AK4, PRF1, JAM3, C1QC, SIGLEC10, TFE3, IFNE, NDFIP1, TRPM4, ERAP2, IL2, ALCAM, FOXJ1, IL23R, FCGR1A, AICDA, SOCS5, IL9, TCIRG1, BTK, HLA-DQB2, MICA, LAIR1, ADAM17, IL18, APLF, PRKD2, SH2D1B, LILRA3, PRKCD, CAMK4, MICB, JAK2, MCOLN1, ADCY7, SLC22A13, C5, MSH2, LIG4, CD19, CD1B, FCER1G, TNFSF4, IFNA6, AGER, CD55, CD27, FCGR2B, TNFRSF13B, PIK3CG, KLRC2, PPP3CB, LYN, PSG9, SHLD2, MR1, PTK2B, IL13RA2, SLAMF7, WAS, STAT6, HLA-DRB1, TLR8, TARM1, THOC1, CTSH, IL33, LILRB2, CD3D, PRKCB, KLRC4-KLRK1, TSC1, NOTCH1, CD244, FOXP3, FYN, SEMA4A, BCL3, ZBTB1, CD8A, RIF1, HPRT1, PRR7, IL23A, SLAMF6, PAG1, PDCD1LG2, GZMM, IGL, ZBTB7B, BTNL8, ULBP3, IL27RA, HFE, LAMP3, PARP3, TREM1, DBNL, HLA-DRA, ZC3H12A, ARG1, CLCF1, C7, AKIRIN2, IRF4, C1R, TGFB1, INPP5D, IL17RA, CRTAM, TNFAIP3, CTSS, CD7, FCER2, LAX1, HLA-A, MBL2, FBXO38, PYCARD, TREM2, RFTN1, CLEC4C, TNFRSF11A, PRDM1, CEACAM1, ARID5A, IFNA17, RAB27A, NFKB2, ORAI1, OTUB1, IL9R, FCGR3A, RAPGEF3, CD74, ICOSLG, DUSP22, CR2, MALT1, BATF, TAP2, ATAD5, IL21R, TMEM98, STAT3, CYRIB, NCKAP1L, MAP3K7, HLA-F, CLEC6A, C1RL, RNF19B, TRAF2, FUT7, C8G, C6, BMX, CD4, MYO1G, IL4, IL18R1, HLX, TP53BP1, ARG2, FZD5, IFNA14

Column: ADVS-11-2400486-s001.xlsx-Sheet1-Unnamed_11
Genes (245): APOB, COMMD7, CTSK, NFATC1, CCL1, FABP4, GPER1, CCL11, SPPL2B, TNFRSF19, HSPA1B, NKX3-1, GSDME, HES1, CHI3L1, NLRP2B, ADAM10, CCL2, ILK, GPS2, FOXP1, ADAMTS12, CXCL16, AKAP12, CCL26, TNFRSF14, SYK, MYOD1, CCL13, UMOD, ZFP36L1, CCL21, DCSTAMP, BIRC3, CCL7, SELE, YTHDC2, HYAL1, NPNT, CCL4, CD70, PYDC1, CACTIN, HMHB1, LRRK2, CALCA, CARD8, MAPK1, GBA1, CCDC3, PPP2CB, ANKRD1, TNFAIP3, ADAM17, ZFAND6, TANK, GATA3, FOS, CX3CL1, FAS, CCL15, EDA2R, SPATA2, YBX3, COL1A1, CCL20, PCK2, CCL22, KRT18, SMPD1, PYCARD, TRAF1, NFE2L2, SMPD3, GBP1, CAMP, ACTN4, AKT1, UBD, HYAL3, INPP5K, CCL17, TRADD, RORA, TRPV1, ENDOG, KLF2, ZNF675, TMSB4X, PID1, LAPTM5, TRAF4, CASP8, TRAF5, PIAS4, ZFP36, ASAH1, RELA, PLVAP, NFKBIA, HAS2, RFFL, KAT2A, SMPD4, EXT1, CD40, CPNE1, TNFSF18, TNFRSF11A, SPPL2A, DHX9, AFF3, NKIRAS1, GPD1, ADIPOQ, HAMP, OCSTAMP, CDIP1, MAP2K7, EIF5A, RPS6KB1, PELI3, BAG4, MYOG, MAP4K3, PTK2B, NR1H4, CCL8, RRAGA, CCL16, BIRC2, TRAF3, GAS6, HIPK1, TRAF3IP2, CIB1, SIRT1, TNF, CD14, TRIM32, JAK2, SLC22A5, CYBA, PRKN, NUB1, TP53, SHARPIN, TXNDC17, EDN1, CCL3L3, GCH1, KRT8, CHUK, IL18BP, GBP2, APOA1, CRIPTO, SPHK1, DAB2IP, IKBKB, XCL1, NAIP, CEBPA, NFKB1, ASS1, CYLD, CCL14, TCL1A, ZFP36L2, CCL23, FOXO3, TUBA1A, ADAMTS13, CCL3, MAPK3, TNFRSF1A, TNFSF11, TRAF2, BIRC7, NKIRAS2, CCL25, H2BC11, TNFRSF21, SLC2A4, CRHBP, ARHGEF2, VCAM1, XCL2, TNFRSF25, CCL3L1, RIPK1, AIM2, CLDN1, ADAM9, TRAF6, TRAIP, TNFRSF1B, CARD14, MAP3K5, CASP3, TNFRSF4, CASP4, CCL24, CCL18, CARD16, SFRP1, CASP1, TNFRSF18, CCL5, PTGS2, TNFRSF17, HYAL2, TNFSF13B, ADAMTS7, ACOD1, BRCA1, RPS3, OTULIN, GSTP1, PIAS3, CYP1B1, PTPN2, PYDC2, LIMS1, XIAP, TNFRSF13C, NR1D1, MBP, ST18, IGBP1, STAT1, MAPK14, THBS1, GFER, HSPA1A, F2RL1, UBE2K, GBP3, ZC3H12A, ERBIN, CCL19, CLDN18, CXCL8, CD58, PRPF8

Column: ADVS-11-2400486-s001.xlsx-Sheet1-Unnamed_12
Genes (106): CCL26, CCL7, HAS2, EGR1, MAP3K7, TOLLIP, FGG, IRAK1, CXCL8, CCL1, ST18, CD40, MYLK3, CCL13, VRK2, NKX3-1, CCL21, HIF1A, AQP4, SIRPA, RPS6KA5, ZBP1, CCL3L3, MAPK11, KLF2, MMP2, CD47, CCL17, SFRP1, NLRP7, EDN1, NR1D1, KMO, IL36R, ZC3H12A, RELA, CX3CL1, CACTIN, CCL23, TNIP2, CCL18, RBMX, TANK, CCL20, HYAL2, INHBB, IRAK4, GBP3, IL1RN, TRAF6, CEBPB, ACOD1, DAB2IP, CCL14, XCL2, IRAK3, MAPK13, USP10, CCL3, RC3H1, CCL25, CCL16, PTGIS, XCL1, RORA, HES1, CCL8, SOX9, HYAL3, GBP1, PYCARD, CCL2, RPS6KA4, YY1, CCL22, MYD88, HYAL1, FGB, IL1R2, ZNF675, NFKB1, IL6, IRAK2, ADAMTS7, AKAP12, GBP2, ANKRD1, CCL5, CCL24, CCL15, CCL3L1, CCL19, IL1R1, CCL11, MAPK3, IKBKB, CAMP, IL17A, IL1B, MAP2K7, PLCB1, OTUD4, CCL4, UPF1, BMI1, ADAMTS12
